Paper: PMC11873726
Source: Rummagene, which extracts columns of genes from supplementary tables. Genes are given as human symbols even where the study used another organism, and not in the table's order.

Column: cd-24-0499_supplementary_table_6_suppst6.xlsx-ST6_cGAS_dea-gene_name
Genes (49): ATM, BDNF, BIRC2, BIRC3, CCL5, CCN2, CGAS, CXCL10, CXCL11, CXCL9, DDIT3, ENPP1, F2R, GSTA4, IFI16, IGFBP4, IKBKG, IRF1, IRF3, IRF7, KRT19, LACTB, LRRC8C, MACROD1, MAFK, MAP3K14, NFKB1, NFKB2, NRG1, NT5E, NUPR1, PARP1, PPARG, RAB3B, RELA, RELB, SCN9A, SLC19A1, STING1, TBK1, TCP11L2, TRAF1, TRAF2, TRAF3, TRAF4, TRAF5, TRAF6, TREX1, ZFC3H1

Column: cd-24-0499_supplementary_table_11_suppst11.xlsx-Hoja_1-Target
Genes (5): CD68, CD8A, ENPP1, PAX8, STING1
